Paper: PMC7518592
Gene lists read by software from the paper's tables and supplementary files (Rummagene). Names were converted to human gene symbols, whatever the organism studied; row order is not kept.

Column: pone.0239730.s004.xlsx-S4_Table_primers-Unnamed_2
Caption: and the length of the PCR products was approximately 120–250 bp (Primer list in **S4 Table**)  The primers sequences used for PT-qPCR.(XLSX)  Click here for additional data file
Genes (5): DUSP1 GADD45B HSPA6 NR4A1 RPL13A
